Paper: PMC3674646
Gene lists read by software from the paper's tables and supplementary files (Rummagene). Names were converted to human gene symbols, whatever the organism studied; row order is not kept.

Column: CDI2013-937846.nxml--Molecule
Caption: in the vicinity of the HBB locus that can potentially impact the immune system (**Table 3**)  List of genes in the proximity of HBB locus encoding molecules affecting the function of the immune systemRattus norvegicusSSA1, Ro52, and TRIM21RhoGα10 subunit of AchRCD81TSSC6LSP1Toll inh. prot.CD151IRF7SIGIRR
Genes (6): CD151, CD81, IRF7, LSP1, SIGIRR, TSPAN32
